Source: Rummagene, which extracts columns of genes from supplementary tables. Genes are given as human symbols even where the study used another organism, and not in the table's order.

Genes (594): RPL36A SVEP1 IGSF10 KLF6 RPL22 COL6A6 OGN HNRNPH1 PDK4 LAMTOR1 C1QTNF3 DNAJA1 CD81 SEM1 TPPP3 ARF1 ABCA10 SOX4 UQCRH RAB3IL1 COL14A1 PLBD1 MYC CRYAB SF3B2 NDRG2 CD99 AGTR1 PRDX6 HSPB6 SPARC SLC27A3 HEXA MFGE8 ATP5F1E TUBA1A CYP26B1 CALM1 EGR1 PSME1 BGN TSKU FN1 ADH1B GSTP1 CFH TMEM258 PTMA CD302 RGS16 RPS12 RNF130 PTGDS HNRNPDL ST3GAL5 ACTB SLPI NDUFS6 CXCL8 SLC29A1 GLUL DPP7 OST4 LAMP1 ENPEP RERG SOD3 DPYSL2 APOD BLOC1S1 COL1A1 RSU1 IL11RA NRP1 SERF2 TMEM43 MLF2 ID2 IFRD1 PODN DYNLL1 PTGFR TAGLN RND3 PLAGL1 GHR CCN2 RPS8 RNF187 MAP1B UQCRB ASPH A4GALT CEP126 PSMD3 LDB2 MMP24OS EGFR GALNT15 RPL23A RPL30 MYDGF VMP1 DPYSL3 LMCD1 RPS13 UBA52 RCN1 ADH5 PTGIS VPS51 RAI2 KTN1 COL1A2 CYB5R3 LRP3 BASP1 ID3 NDUFB4 FAU SMARCD2 FKBP2 RPS27L TSHZ2 COX5B FILIP1L HEXB SERPING1 ATP5PF OLFML2B MAFF S100A13 CTSH C11orf96 TSPAN4 SRSF5 RAB7A RPS24 SPARCL1 ZBTB16 EIF4EBP1 NR1D1 PID1 CCN1 C1S RPL27A TOMM7 CEBPB COL6A1 CYGB RPL35 ID4 PIK3R1 RPL22L1 RPS23 COPS9 FST CCDC71L HLA-DPA1 TIPARP ECH1 PDPN IRF1 PRG4 EDIL3 CERCAM RPS19 OLFM2 RPL32 MGLL CYB5A ARHGDIA DNPEP NCOR2 SELENBP1 HLA-DRA SFRP1 PRDX5 IER3 MGST1 COX7A2 SLC2A3 TMOD3 ZFP36L2 ANTXR1 CILP KLF4 RPS14 STAT3 TTC14 FSTL1 ITGA11 MRPS6 CD151 TPI1 TMEM176B TNFAIP6 CD55 TSC22D2 CSRP1 FKBP8 ABHD5 S100A4 TMSB10 MYLK C1R RAB11B ITGB1 CXCL2 SMIM26 SOD2 DDX17 TNXB DNASE1L3 COX7B NR4A1 COX6B1 COX7C PHLDA1 UGDH BTG2 SERPINH1 RPS28 MICOS10 ADAMTS1 XRCC6 VCP CCL2 CCDC146 ABLIM1 CD59 FBLN2 TNFRSF1A KLHDC3 MT-CO1 SF3A2 RPS15 LMF2 UQCRFS1 FOXP1 PIM1 DNAJB1 CTDSPL FBN1 RPS11 GPRC5A C17orf58 DEXI NKTR TMED3 CALR EPHX1 RPL31 RPL21 TUBB RCN3 SMOC1 PPARG TXN CDC42EP2 RPL38 AADAC ECM1 PHPT1 NDUFB2 BTG1 MAGED2 PDIA6 PLTP POLR2E ATP5MG SFRP2 MRPL51 VCAN IFI27L2 ADAMTS5 RUNX1 NPY1R PLPP3 RPL24 MYL9 P4HB FAM133B HEBP2 ZC3HAV1 HLA-A DEPP1 SMIM3 NR3C1 TMEM109 DBP XBP1 ITM2A APOE ECRG4 SERTAD1 MT2A CFL1 THY1 TBCA SLC5A3 RPS10 ZNF703 HAS1 NOVA1 RAB13 PFN1 CTNNB1 RBPMS B2M AHNAK NAP1L1 CLU EMP1 CITED2 COL3A1 NAGLU PPP1R15B CHRDL1 ARF5 RPL28 MZT2B RBIS MAP1LC3A PGAM1 ACACB NDUFA11 ACVRL1 NDFIP1 CREB5 CTSD FNDC1 RPL35A ARL4C SERPINF1 MT-ND3 TRIP6 RPL27 DDR2 COMMD6 IFI27 SEC61G ABCA8 CHI3L1 GADD45B GFPT2 IER2 ABL2 CCNL1 CHL1 RPL11 CTSF ANXA11 PRCP FCGRT RPS18 ANXA6 ATOX1 DST TIMP4 RPS25 CDKN1A SLC39A7 UQCR11 ATP5MK PLA2G2A CNTFR COXFA4 SCARA5 GGT5 LGALS3BP FABP5 CAVIN3 DPT CAPZB MRPL33 MYOC EDNRB ALDH1A3 EIF3L RPL39 SFRP4 RPLP1 RPS21 WNT11 MT1E CNBP PFDN5 TNFSF13B JUNB SLC38A2 EHD2 FOSB CHCHD10 RPL34 NUCB1 ANGPTL5 PLAC9 TNFAIP3 CES1 CCDC85B UBL5 PCOLCE PSAP PPIB OAF LAMA2 ILK RPS15A ELOB FGL2 NFKBIA DDX5 NSA2 NDN FOS IGFBP4 IGF1 OSR1 RNH1 NNMT LEPR CXCL12 RPL7 DPP4 AP2M1 PNRC1 HSPA5 CSRNP1 BSG PTEN PPP2R1A MPZL1 COL4A1 NDUFS5 CDK4 VCAM1 RPS26 TNNT3 NAMPT TGFB1I1 MIDN GRN COX6C LSP1 ASPN GLT8D2 CD164 RARRES2 NDUFA13 RPL36AL KCTD12 TMSB4X COL6A2 THBS1 ERRFI1 ANKRD36C PRNP RPL41 EFEMP2 MFAP5 ANGPTL1 ADIRF DUSP1 FILIP1 MT1A SRPX TUBA1B PCYOX1 TNS2 CYP7B1 ATF3 KLF13 PER3 H1-0 MT1X COL15A1 CXCL3 ABHD14B HLA-C PI16 HLA-B PLD3 EMP3 LAMA4 SLC2A4RG SOCS3 TIMP1 NFIL3 TECR SAT1 CIRBP RBM3 CTSA LAPTM4B CAT GPX3 CISH KLF2 MFAP4 CEBPD SEMA3C RPS20 COL4A2 NFKBIZ CREB3L1 FBLN5 HES1 CPXM1 CRIP2 CYC1 GSTM5 SGK1 LHFPL6 CRABP2 SH3BGRL3 CXCL14 RPS16 ENPP2 S100A6 SKIC8 SLC25A6 PDGFRL GSN HMCN2 ANXA2 ZFYVE21 HSP90AA1 CDO1 LARP6 DHRS7 RRAS TMA7 IGFBP3 VAMP2 GPC3 ZFP36L1 OLFML3 RPL36 LAMB2 CD9 TNFSF12 GUSB IGFBP7 PRSS23 MEST CPQ CLK1 CFD H1-10 KDELR2 SGCE GAS7 LGALS1 UQCR10 ELANE RPS27A CTHRC1 ADM HMOX2 MT1M OS9 CALD1 CD14 TXNIP CHI3L2 CYP4B1 LOXL1 ATP5F1B GAS6 S100A10 JUN LAMC1 GPAA1 MCL1 CYP27A1 MDH1 LAMTOR4 DDIT4 TLE5 PRDX4 C12orf75 FKBP5 MYL12B ENO1 CLEC2B PDIA3 NTRK2 RPL23 PUF60 TNFSF10 RPL26 RPLP2 GEM
Column: 11658_2024_635_MOESM3_ESM.xlsx-ASC_CASE_vs_ASC_CTRL_DEGs-Unnamed_5; 11658_2024_635_MOESM3_ESM.xlsx-ASC_CASE_vs_ASC_CTRL_DEGs-Unnamed_6

Genes (711): GPX3 ZNF518A AMD1 FMO2 FES DDX5 DYNLL1 FGL2 HLA-DMA TBX3 PGRMC2 TAGLN2 FOS MCF2L DIAPH2 C1QA CTSZ SLC44A2 HES1 PLAAT3 SRP9 MYL12A SORBS3 NSA2 FAM241A CLEC2B CLDN5 CEBPD LXN ANXA2 PPP3CA ZCRB1 MT1E EVA1C RPL36AL FCER1G MT-ND3 EIF2S2 NSRP1 HLA-E DNASE1L3 LGALS3BP NMT2 CARHSP1 FGFR1 HLA-B FNDC3B RASAL2 CCM2L SOCS3 TAMALIN UBE2S PRRC2B TRIP11 CYC1 SRRM2 CXCL8 TEK PXDC1 PAPSS2 MAF ICAM1 COL18A1 CIMAP1B SPRY1 SORBS2 ZBTB16 JUN MYL9 PRP4K AGPAT2 RAB11A PCOLCE SMAD1 TJP1 TXNDC17 TTC39B OGA RPL13A TRIM24 FBN1 PFKL MIDN APOLD1 HPCAL1 PTP4A3 NAPA FBXO7 RPL26 RNMT CAVIN2 SELENBP1 PTMS CNBP AKR1C3 SERP1 MIS18BP1 GSE1 IL1B ARRDC1 HLA-DPB1 DDR2 DDX24 ARHGEF1 MEF2C DDIT3 PPP1R14B RPL36A CNPPD1 PHLDA3 DCN SQSTM1 PREX1 OLFM2 RPS10 COLEC11 SMIM3 CAT TSC22D1 RPL36 RPS21 SPART TPR LGMN CRHBP TMEM109 NCOA7 DBI WDR18 RPS6KA3 ZNF638 ABCA1 FBXO31 FOXN3 ICAM2 MMP2 HLA-DQB1 NAP1L1 RPS27 NTRK2 EPB41 GSTO1 C17orf58 TMOD3 TACC1 CAST RPL4 CXCL3 CAPZB CAPN2 IQGAP1 DOCK6 CCDC88C RNPEP ARRDC3 NDUFB8 RPL31 APOE GBP3 REL ATP5IF1 PRR13 FCN3 BHLHE40 BDP1 SEC61B TNS2 CASP4 SOS1 SLFN5 ATF7IP TMEM273 CFAP97 HLA-DPA1 WDFY1 TIMP3 CTSD CDC37 IFITM1 BTN3A1 CCN5 KMT2A AQP7 THY1 VCF1 TNFSF12 EFCAB14 RASSF1 GOLGA4 PER1 C12orf57 TMEM179B PIEZO1 AKAP9 USP1 SLC48A1 SELENOP CCNL1 MFGE8 LRP1 HLA-DQA1 UPP1 AREG NR1D1 MRPL51 ID2 H2AZ2 COXFA4L2 ADAMTS18 IL4R CD83 ADRB2 CTNNAL1 CCND3 DEGS1 STMN1 QTRT1 FTL CSNK1G3 ADGRF5 FAM167B RAMP3 MRPL32 HELZ RND3 RPS24 RPL37A ACKR1 APC TACR1 TSPAN4 HIF3A EMC4 FAM184A SUB1 LCP1 TUBB CCL4 AP1S2 GSDMD WASL SPARC CCDC68 PHLDB1 GARRE1 SHANK3 ICE1 THBD ARRDC2 TMEM204 PLS3 CFAP298 SEMA4C ERICH1 TANC1 GADD45B CENPT CXCR4 NR4A1 RPS26 HRCT1 RSF1 HSF1 IL33 SCAF11 SMAP2 MSRA RSRP1 PHACTR1 TAP2 RNF213 IVNS1ABP NHERF2 ARPC2 TAF1C HLA-C RABAC1 CH25H PCGF2 EPN2 STMP1 RALA UFD1 YIPF3 CD69 SH3BGRL3 HLA-DRB5 RALGAPA1 FAM13C TSHZ1 EGFL7 NDRG2 SLC2A4RG VMP1 CCL4L2 TMEM70 TAF15 ITGA6 JMJD1C HEY1 RHOC ADGRE5 CD93 SMARCA5 KANK3 PLPP1 PKIG SCN4A KRTCAP2 HLA-DMB PTPRC SELENOF COL15A1 GYPC PLD3 TLE5 TYROBP CD52 IGFBP4 CD74 IL13RA1 PSMB10 TYMP ENPP2 IPO11 ADAM15 PSME1 NSD3 ACAT1 PLCG2 IRF2 BNIP3L WBP2 CDC42EP3 ARL4C RGCC PPP2R1A REST PLVAP CALR RECQL LGALS1 NR4A2 EPHX1 CXCL12 SH3GLB1 NR3C1 GOLGB1 HEXB HLA-DRA GLUL STOM DUSP1 TLNRD1 RPL41 VIPR1 EHBP1 ARF1 CIRBP NFIL3 UBXN4 PHF3 CADM2 MT1A CD58 HYAL1 SAMHD1 ATXN3 GLIPR2 KDM7A ESAM TNFAIP3 DNASE1L1 VCAN ADCY4 COX4I2 IFIT2 CCL2 LAP3 FAM107A IGFBP5 IL6 HLA-A LRRC32 PLPP3 CTSH SLC15A3 CD63 JAG2 CCL3 ENG YWHAZ VASP BSG PERP BGN SSR2 H1-10 PSME2 POSTN PAN3 CALM1 DUSP6 DPT MCL1 PPP1R10 SAP30 EEA1 EIF5 SKIC8 PNP CXCL2 TIMP1 BCL2L1 TMEM100 S100A4 COL6A2 MVP NRP2 TPM2 MLPH HMGB1 MAT2A FKBP5 H2AC6 DNAJC21 DARS1 APPL1 RFX3 KIAA1217 DDX21 TPI1 PDLIM1 MARCKSL1 NMT1 MEF2A HSP90AA1 SLU7 ANXA1 ARPC1B CREB5 SOX17 CYSTM1 TLE2 SH2D3C MT1M GLRX KLF9 MACF1 RNF126 RTF2 RPL37 AOPEP PIK3R3 DST CYBRD1 SERINC5 FXYD6 ID1 RPS28 NOTCH3 LYZ ACTB NUDT14 UQCR10 LPL UBC CD320 DDX3X CHCHD1 SSBP4 TFPI2 PKDCC RPL27A COL12A1 LAPTM4A BCAM RPL27 CEBPB MAP3K6 RPS11 RHOB MGAT1 ROBO4 ANGPT2 C2CD4B LNPEP VAMP8 CERT1 RAPGEF1 LDHA ASXL1 GAPDH NASP MT2A TSC22D2 ABLIM3 C2CD4C HYAL2 CHD1 DEPP1 COX7C NDUFA3 SELENON HSPA1B CSRP2 CCN2 NR1D2 RPL7L1 CAPNS1 CLINT1 LAMB2 AIF1 DHRS4L2 PDCD4 S100A10 CKLF ZFP36 NFKBIA RSU1 FDPS MS4A6A NRARP PLA2G2A PODXL NDUFA11 ID3 KIF25 CEP170 KANSL1 BTBD6 VMA21 PIM3 SRSF2 ATP2B1 NDRG1 COL4A2 HSPA5 DOCK9 UBALD2 CD81 CRIP1 GSN ATF6B HLA-DRB1 SAT1 MYO1B GLDN STEAP4 RAP2A FAM13A PKN1 UCKL1 LRATD2 RAD23A JCAD CCDC50 ATOH8 HLA-F MGP HDAC9 ARID5A TMED4 HNRNPU URM1 AHNAK CDKN1C NMI ING3 PLK2 NUCB1 CHMP4B CEMIP2 FABP5 CD99 ENY2 SOD3 ITGA9 DAAM1 ADAMTS1 DYNC2I1 FXYD5 CUL5 HSD17B13 MFAP5 NKTR ARF5 MYCBP2 SUGT1 RGS5 HMCN1 ANKS1A CD59 CLU GIMAP6 ARHGAP27 RNF115 HSPE1 FKBP8 RDX NOVA1 TCIM SNX6 SRRM1 TMEM141 RASD1 CYB5R3 MIER2 RGS1 ZFYVE21 SF3A2 SCP2 TPM1 TCIRG1 HNRNPA2B1 VWA1 ADRA2C SLC14A1 CITED2 COMMD6 APOD GPAA1 FCHO2 TUT4 ZFX DACH1 ASS1 VWF C11orf96 EIF4G3 ATP5MG LEPR PLIN2 PNPLA2 BTN3A2 FUT8 UQCRH MGLL TCF15 CASKIN2 UBE2L6 REV3L BTG2 H1-2 POLR2E CTSC CD82 AQP1 CD151 DCTN3 BCL7C ACTA2 BLOC1S1 PMEPA1 PKN2 RPLP2 MATN2 EDEM3 GLG1 CPNE2 CRIP2 RPS20 CDC5L MT-ATP8 CCL14 RHEB THSD7A ARHGAP29 TNPO1 HMGN2 RPL23 TMEM184B FILIP1 CREBBP BTNL9 LY6E TINAGL1 MTPN SLC2A3 RPL7 IMPDH1 FABP4 FOSB ARHGEF7 TIPARP PER3 TUBB6 RPS29 TAGLN BLTP1 IL32 TRA2A FADS3 MIF KXD1 TSC22D3 PEA15 SLC25A29 WWTR1 SEL1L STXBP6 POLR2G GIMAP8 MMRN2 VSIR MT-ND6 LUM ARL5B HSPA12B PSMB3 DUSP2
Column: 11658_2024_635_MOESM3_ESM.xlsx-EC_CASE_vs_EC_CTRL_DEGs-gene

Genes (468): H1-10 RPS19 MIDN IRF1 CCL3 TAGAP FABP4 GPR183 NRARP TUBA1A EVI2A CCDC88A DRAP1 FMNL1 LPL ISG15 CLEC4E HLA-DRA PFDN5 MGST3 JUN RPS16 MRPL57 G0S2 HCK ADAP2 AHR CREM PLIN2 ZFAND5 ARHGDIA GSTK1 HLA-DRB5 CSF3R HLA-DRB1 RPL21 RNASET2 MT-ND2 HIF1A PKP2 PRKCB RPL27A CRYBG1 IL32 RPL22 MIS18BP1 ATP5F1E LGALS3 LAMTOR2 NAPA CNBP RPS27A PSMB10 ZFP36L1 S100A6 EZR TXNIP NR4A2 VASP FCER1A C3AR1 CCR7 NABP1 MRPL51 PRELID1 COXFA4L3 LILRA5 IL1R2 ADGRE2 PPIF ATP5F1B CD99 ZFP36L2 PABPC4 PTPRC NDUFB2 GRK2 ICAM1 FN1 B2M NUP214 MALT1 OST4 NINJ1 IL10 ENO1 RARA ARHGAP18 CDKN1C BLOC1S1 TOMM7 CD9 CXCL14 TYROBP HNMT CD83 ACP5 CCDC85B RPL35A TRABD RPL30 H3-3B SLC43A2 EIF3F MS4A7 LAP3 FKBP5 BSG SELENOK THBD KLF9 SQSTM1 LIMD2 ARHGDIB SLC3A2 UQCR10 PPP1R15A RPS23 COX5B COMMD6 PHLDA1 RPS21 RPL26 PFN1 LSP1 CD52 LGALS1 CCL2 LPCAT1 TMEM109 MZT2B OTUD1 MFSD12 C19orf38 UQCRH LY6E APOBEC3A XRCC6 CXCL8 MT-ND4L ARRDC3 EHD1 RPL35 SLC25A5 RPL41 COTL1 GPNMB PSME2 CD86 ACSL3 GOLIM4 CD300E FLNA CTSZ ENHO BHLHE40 RHOG STK10 PKN1 STMN1 RNF130 GAPDH LIPA PLA2G2A RPL27 NR4A3 UBC SNRPB RPLP1 LYVE1 LITAF SAP30 LY96 CD163 PFKFB3 CCND3 RPL24 VAPA ICAM3 RPSA HCST SERF2 HNRNPA1 EIF3L RUNX3 NDUFA11 RHOC FOSL2 FCGR3A RAB7A NLRP3 RPL32 ZC3H12A RPS18 RPL4 RPS25 RGS19 INSIG1 CCL4L2 PELI1 CSRNP1 IER5 NDUFA2 RPL23 METRNL CD84 BID MAFB RPL36AL PTPRE TCIRG1 LAPTM5 NHERF1 MRC1 RBIS HLA-F CCNH MAF UBL5 EMP3 SLC2A3 CASP1 CMTM6 IL16 IQGAP2 FAM110A MT-ND3 FILIP1L TGFB1 EEF1A1 ANKRD13D RPS27L P2RY14 RAB13 CPM PTP4A2 POLR1F HLA-DQB1 FXYD5 SERPINA1 RBM3 RPL34 PLD4 HLA-DQA2 STXBP2 TNFRSF1B HLA-E TUBA1B RPL36A PLAC8 TXNDC17 SLC11A1 UNC119 APOD CD37 SH3BP2 EIF5A UBA52 HNRNPDL CFL1 ITGAX ARID3A SAT1 RGS2 SIGLEC10 STX11 RPL23A TUBB4B VAMP8 HLA-C PDK4 TSC22D1 CST3 KCNMA1 PGAM1 APOE GPR34 RASSF5 ADAM17 CKLF RPS10 TBCA HLA-DMA GSN SHKBP1 UQCRB GAS6 SNRPE MSR1 DYNLL1 NAMPT RDX HMOX1 SNN ZNF331 PKM IL1RN ACTG1 ATP5MK SNX6 CDKN2D FKBP8 WARS1 GNA15 TMSB10 COX6B1 ELL2 UQCR11 EIF2S2 RPS8 MT1E VIM MICAL1 SPI1 GNA13 GPSM3 PLAUR CCL4 CCL5 TENT4B COPS9 SNAPC1 HES4 CD48 LST1 DBI LILRB2 PSME1 CD74 RPLP2 TIMP1 AREG SRSF2 GPAT3 RGS1 SLC1A3 S100A8 CH25H TPI1 LMNA NDUFB3 MAP2K3 S100A9 NDUFS5 ZFP36 IL4I1 SPATA13 NCF2 TYMP SRGN ZNF703 RPL28 C19orf53 MYO1G SOD2 RAC2 MT1X ARL4C MICOS10 VSIR MARCKSL1 C5AR2 COL6A2 WWP1 RPS14 ATG2A MMP19 RPS15 PTGS2 RPS24 ADISSP MEF2D CRIP1 C1QB DDT PGK1 BLVRB FAU S100A11 RETN TNFAIP3 ANKRD28 SLC25A6 HLA-A CAPZB RPS12 RAB20 CALM1 EIF4A1 JUNB PTPN6 IL7R CXCL1 RPS26 ATOX1 SAMHD1 COX14 IFI30 ATF5 KLF6 RPL31 FGR CCL18 PALLD COX7C APOC1 SDS ACTB YPEL5 DUSP2 MT2A ARID5B CCND2 RPS15A RPL8 MBOAT7 KLF2 RPL38 BASP1 SEM1 ATP5IF1 SLC40A1 CLTA EREG DUSP5 ELOB CD55 OSM IQSEC1 KIAA0930 RPS20 AHNAK ATP5MG S100A10 CXCL16 IGFBP7 BCL2A1 DDX24 CFP CARD19 TXN FPR1 NDUFC2 HLA-B LYN FTL RPS13 IRF7 FABP5 LDHA IL6R PIM3 IL18 ARF5 CIRBP CYRIA CD1C ETV6 CD36 NDUFB4 GBP1 RPS11 GBP2 DAB2 MT-ATP8 CORO1A MYO1F CXCL3
Column: 11658_2024_635_MOESM3_ESM.xlsx-MAC_CASE_vs_MAC_CTRL_DEGs-gene

Genes (577): SNRPE RPS10 MMP24OS WHAMM RALY MZT2B TXNIP CD69 RPL36A EIF5 ARF4 RPLP1 FOSL2 DYNLL1 P4HB PRF1 BHLHE40 YPEL3 APBA2 ARL5B TMA7 ENC1 SIRT2 RPS28 KDM6B SAMSN1 COX6B1 RHOH DDIT3 HSH2D COX7B LAPTM4A CXCL3 NDUFA1 ZFP36 GNG2 MTPN IGFBP7 S100A10 HINT1 FCGR3A NOP10 PRDM1 POLR2I SERF2 UXT RPL36 RPL39 RAB5C ACTB DUSP2 PSMD7 BTG2 PPP1R15A AP2M1 PNN TUBA4A FMNL1 CD3D FABP4 BIN1 UBE2S MT-ND3 PTPN7 NDUFB3 PMAIP1 MRPL41 SLC3A2 GZMB DHRS7 MRPL52 JUND SNRPD2 THAP2 MT-ATP8 HLA-E MAPK1IP1L RPS20 RNF126 SF3B1 BSG LITAF TTC38 SKAP2 GZMM ATP5F1B CEMIP2 CD52 IFITM3 PRNP LSM7 PLAAT4 COX17 RPL4 RPS27 TSC22D3 RPL22 CNOT2 RPS27A PDE4D NUCB1 RUNX3 CORO1A TSTD1 FAM53C C1orf56 S100A6 SUN2 CHURC1 RORA TAMALIN ROMO1 COXFA4 ANKRD13D GSN TSEN54 MYO1F CHST12 KLRG1 IER5 DDX3X VCP SERTAD3 PDK4 TMEM258 COX6C RPS21 THRAP3 ATG2A NFKBIZ UQCRH RPL24 NDUFA11 ITGB1 RBX1 ATP5F1E RAB9A MT-CO1 RPL21 CEBPB CFLAR CD2 NFKBID CHST2 MARCKSL1 XCL1 SH2D2A CXCL2 IKZF3 RBM38 CD37 PRELID1 BUD31 NDUFB4 OTULIN ANKRD28 BCL7B DNAJB6 EIF4A1 CHD1 CTSW H3-3B RPS15 ATP5MG SLC25A6 FOSB CCNL1 PRSS23 MT-ND2 UQCRFS1 IRF2BP2 MT-ND4L HLA-DQB1 RPL30 RASSF5 HP1BP3 SAP30BP BIRC3 LGALS1 PSAP CRYBG1 RPS24 RPS14 LIMD2 RPS12 EIF5A HNRNPDL CSTB CD164 LYZ DDT PHLDA1 RPL23A UBB NXT1 RPL28 TGFB1 PTGDS KLRB1 MBNL1 CXCL14 KRT86 NDUFS5 UPF2 MAP1LC3B XRCC6 DIP2A COX5B NFE2L2 COQ10B PPP1CA CALR SRSF3 CAPZB HLA-B ARPC2 ATP5MJ RNF168 RPL32 RPS26 FKBP2 SEM1 RGS2 ARHGAP9 UBA52 SOCS1 TNFSF14 LSP1 RGCC EGR1 RPN2 FAU GOLGA4 ATP5IF1 KLRD1 PFDN5 METRNL IFITM2 PTGER4 PUF60 YES1 XBP1 RPL31 LYN UBE2Q1 KLF2 COMMD5 RASSF1 ETF1 ARID4B RPA3 RPL37A RPL23 RPL11 NAPA PRMT2 USP36 CELF2 SLC25A5 LTB EIF3L ENO1 CTSD NFKBIB B2M FCRL6 RPS16 CYCS FKBP5 IER3 HNRNPA0 TYROBP CARD16 TNFSF9 IL1B KLRC1 COX14 DDX39A IER2 NFKBIA RPLP2 DNAJA1 ITGB7 PLP2 EIF4A3 ABHD17A RPS15A ZFP36L2 HNRNPA1 RACK1 VAMP2 KRTCAP2 RNF166 RIPK2 APOD RPS23 ZNF394 LLGL2 NR4A2 VIM MT1X CSF2 RPS11 SAT1 EIF4H IKZF1 EMB CIRBP MAP3K8 ABHD14B NDUFA2 S1PR5 DENND3 RPS8 NAA38 GZMH IFI27L2 RSRP1 XCL2 ARHGEF1 IL7R SELENOK POLR2L RPL27 EIF1 RPL27A CFD ILF2 PKN1 RSL1D1 GTF3C1 APMAP MICOS13 CCL4L2 RBIS RALBP1 DPP7 H2AX MDH2 MGST3 PDIA3 LAPTM5 NKG7 SURF4 HLA-A RELB EEF1A1 CXCL8 MRPL57 NR4A3 NFKBIE PIM3 FXYD5 RPL13A WBP11 BIN2 HLA-C CD83 ATP5PF RAB8B CYC1 UBL5 RPL41 SBDS TRA2A C9orf78 SELENOH S100A11 SLA IPCEF1 FOS H1-10 LAT PRPF40A RPL38 NDUFB7 CTDSP1 SRSF2 CKLF CMC1 CD99 PGAM1 CEBPD EEF1D DUSP5 RPL26 SDCBP PABPC1 FAM107B AKAP8L ELOB ACTG1 RHOF ISG15 EMD CNBP DNAJB9 CD74 RHOC LTAP1 JMJD6 COX7C HAVCR2 P2RY8 GADD45B KLF4 UAP1 SLC2A3 TOMM7 RBM3 LY6E SERTAD1 SRSF5 TAGAP S100A4 HLA-DRA RPL35A C19orf53 ITGB2 HSPA5 NDUFB2 HNRNPH1 RPS18 LPCAT1 CCL3L1 PITPNC1 REL MRPL51 IFNG CEP78 COMMD6 TENT4B AREG ZC3H12A TENT5C PFN1 GPAA1 VPS37B COPS9 JUNB SLC25A3 RPL22L1 EBP ATP5MK PDLIM2 DDX5 CREM TRAF1 RPS25 BCAS2 CST7 STX11 FGFBP2 SPARC SYNGR1 MVD COX7A2 UBE2D3 ADRM1 EIF3F IRF8 DNTTIP2 SEC61G CCDC167 RPL35 FABP5 MT2A SRSF7 MAFF RPS13 HLA-F POLR1F HSPA9 ATP5MF BLOC1S1 COX8A N4BP2L1 RPS27L UQCR11 NDUFS6 TPI1 FKBP8 BCL2A1 TBCA CD7 CCND3 ARRDC2 CD247 TLE5 PTMS NCR3 CAPN2 UQCRB ETS1 ANXA11 COL6A2 CAP1 BZW1 LMNA FBXO7 OSER1 NFKB2 ARHGDIA RPL36AL UBC UBALD2 MICOS10 NUCLEOLIN MXRA7 AKR1C3 SNRPB RPS19 MRPL33 NINJ1 TRAPPC2 JUN SQSTM1 SPTSSB MCL1 OST4 GPSM3 OS9 HCST GNG5 KLF6 RHOG ZBTB1 DOK2 RPL34 PLA2G2A PLIN2 TMSB10 TXN RPL37 SFPQ CCDC85B ARF1 NDUFAF8 GZMK ANXA5 DERL1 ICAM1 FTH1 ZNF331 MYDGF YBX1 KPNA2 IDI1 CDKN2D NDUFA13 B3GNT7 ARL4C UQCR10 LDHB CSRNP1 ARHGDIB ABI3 TUBB4B IFNGR1 TUBB GAPDH GPM6B IRF1 PHF1 CFL1 HSPA8 BIRC2 SPON2 INTS6 LDHA VSIR LCK MGAT4A NSMCE3 KDELR2 KTN1 FUS
Column: 11658_2024_635_MOESM3_ESM.xlsx-NK_CASE_vs_NK_CTRL_DEGs-gene

Genes (521): COL6A2 MAP3K8 RPS2 EIF3L CD37 NINJ1 IL16 EIF3F SNRPF MCUB RNF126 SRSF2 RPL26 RPL37 APBA2 SERPINF1 CSNK2B GTF3C1 OSM ANKRD13D RPL28 CYC1 TMEM258 JUN RPLP1 RPS12 ASCL2 NFKB2 SLC2A3 PITPNC1 IL1B RNF168 PYCARD SNRPB TRA2A ZNF331 ATF3 CNBP SQSTM1 DHRS7 CCL4L2 KLRD1 COPS9 ADGRE5 S100A11 CCL3 LDHA TYROBP HNRNPDL IER2 RPS27A HNRNPA1 NDUFA11 CEMIP2 GZMK RPL22 DPP7 FXYD5 PDIA3 SAMSN1 GIMAP7 RASSF1 RPL5 SNRPE PRSS23 PPP3CC RBM38 GSN SRSF5 ATP5IF1 PGAM1 POLR2L CORO1A H1-10 SERF2 CDKN2D ITGAX COX7B FCER1G GAPDH NFKBID IFITM2 COX17 BTG2 RPL39 RPS4X NDUFB1 TBCA NME4 RPA3 TMEM120B MZT2B CTDNEP1 PRDM1 UBE2I IFNG RPL41 LYZ CXCL8 PPP1CA ACTN4 DBI RPL4 NICOL1 PLAAT4 TBCB ATP5MK RPS25 MYO1F VEGFB LGALS1 LSM3 NDUFA12 TMSB4X COL6A1 UQCR10 SNRPG SDCBP SYNGR1 LSM7 NFKBIA PHLDA1 POMP MT1E CCL5 RPL23 CSTB KLRC1 HSPA8 PFDN5 ENC1 EIF3G FOSB TENT5C ANXA11 MICOS13 HNRNPH1 ZNF394 CARD16 RPS16 RPL36AL DNAJB6 UQCRB GADD45B ENO1 CTSD APMAP PEBP1 PPP1R15A NDUFS6 RAB9A HLA-DRA RPS27L BZW1 UBE2Q1 HLA-A ARHGAP9 METRNL CHST12 CKLF RPL7A PKN1 COX8A DUSP5 CALR JMJD6 GRK6 ATP5MJ CMC1 RPS15A CSRNP1 TXNIP LTAP1 ATG2A YME1L1 YPEL5 PLA2G2A POLR1F CCNL1 NAA38 MARCKSL1 CAPZB IPCEF1 TNFSF9 XCL2 FKBP5 NOP10 YTHDF2 TPI1 LSP1 KDELR2 TGFBR2 SERTAD3 RPS28 SELPLG RPL38 MT-ND2 ZFP36L2 ANXA2 SNRPD2 TMSB10 YWHAQ TIMP1 TSPO SPON2 PRKX KPNA2 EIF1 RPS11 GNLY TSTD1 CFD H3-3B CD99 HLA-DQB1 SRSF3 HCST RHOG ESYT2 ODC1 HLA-F CELF2 MT-CO1 MRPL41 COX5B RPS15 B2M SLC2A4RG RPL35 P2RY8 TMEM256 TGFB1 GPR18 EIF4A1 RPS3 KLRC2 RPL3 PIM3 MRPL33 BCAS2 H1-4 SF3B1 LSM6 RNF181 LAPTM5 SRSF7 ATP5F1B AKR1C3 AKR1B1 RAB5C KLRB1 CHLSN FNIP1 DNAJB9 CD69 CD83 ADRB2 HLA-C BIN1 GNG5 XRCC6 YPEL3 GTF2H5 BLOC1S1 RPS13 UQCR11 CD2 ATP5MG TNF HSPA5 EIF4H TRA2B ATP5F1E MTLN TXN COX6B1 SLC25A3 P4HB RGS1 ACTG1 NFE2L2 CCM2 HLA-E CFL1 UBA52 COX7A2 NDUFA13 TMA7 MT2A IGFBP7 SF3A2 REL CD81 NCOR2 CREM RPLP2 PSMD7 MICOS10 CIRBP ZFPM1 SOCS3 SLC25A6 NSMCE3 HMGB1 KLRG1 RGS2 RPL22L1 JUND CCND3 KDM6B TLE5 SUB1 XBP1 SELL RPL8 BIN2 LRPAP1 BHLHE40 RBM3 RPS14 CXCL2 IER5L ELOB EEF1A1 CTSW RPS19 PET100 ABRACL PKM TOMM7 RPL27 MBNL1 COX7C EIF5A ARPC5 IFI27L2 APOD ZC3H12A NOP53 ARHGDIB RPS18 PMAIP1 IER5 RPL37A NUCB1 SEM1 UQCRH FCGR3A NDUFB4 C9orf78 RPL36 TCF25 FABP4 COX6C ATP5MF SEC61G MAPK1 TRABD NR4A2 PDCD5 FAU RPS26 NDUFB2 PHF1 ATP5PF CD5 DYNLL1 PDLIM2 SEC62 NDUFS5 NDUFA2 UBC RPS24 RPL35A FOSL2 DDIT3 RHOH PFN1 RPS8 GZMM RPL23A NCR3 BCL2A1 TSPYL2 MT-ND3 INTS6 ARL5B COL1A1 RBIS SBDS RPS23 MAF1 MT1X EZR RPS27 RAC1 AIF1 SLC3A2 ETS1 CST3 COL1A2 SERTAD1 PSAP NAP1L4 EMB MXRA7 MPHOSPH10 GPR171 WHAMM RPL30 SELENOK PRDX6 GOLGA4 TSEN54 IMP3 RALY RAB7A NDUFB3 CCDC167 C1orf56 ILF2 RPL31 FTH1 CD7 LPIN2 PRMT2 SSR2 UBL5 TMEM109 IKZF1 OTULIN LY6E MAPK1IP1L CRYBG1 VSIR RPL21 FGFBP2 HINT1 RSRP1 CAPZA1 CD52 SRM ARLN COXFA4 ABHD14B MAF LDHB G3BP2 MFNG SPARC RPL34 RPL27A RBX1 MRPS21 EMP3 NFKBIZ ITGB2 COMMD6 HSPA9 JUNB MDH2 CST7 RACK1 IKZF3 PRF1 EIF5 CEBPD CHURC1 HNRNPA0 TSC22D3 ACTB RNF213 TOP2A NDUFB7 ARL4C ICAM3 MRPL52 GPM6B BSG RPL32 BTF3 VAMP2 GADD45A LAT AREG LMF2 RPS10 POLR2E CXCL14 CD247 DUSP2 RPL24 PNN SYNE2 ROMO1 LITAF SYTL3 AP2M1 SUN2 PDE3B S100A6 SNX6 LIMD2 NDUFA1 FKBP8 NPM1 PHPT1 RPS21 ADRM1 FABP5 CXCR4 ARF1 S100A4 RORA OSER1 DDT RPS20 OST4 FMNL1 RPL36A ZBTB1
Column: 11658_2024_635_MOESM3_ESM.xlsx-NKT_CASE_vs_NKT_CTRL_DEGs-gene

Genes (822): RPL37 TCIM RC3H1 DPYSL2 MT1M VIPR1 QSER1 SERPINH1 ARL5B FAM3A DIXDC1 NUTF2 RBCK1 RHOC DDX46 ATP5ME TSPAN3 HRH2 COTL1 CREB3L2 AIF1 CD47 TADA3 ARRDC3 CEBPD SSR3 SMYD4 CUL1 PPIB TRA2B SYNE2 HNRNPUL2 IFIT2 PGRMC1 BUD31 BCL6 TMEM259 COA1 ANO1 RERGL AMIGO2 PROCR IFITM1 SMC1A TNRC6A LTBP1 FRZB SORBS1 PAFAH1B1 UBAP1 VAMP2 THBS4 TLN1 SRSF7 CDC73 MYH11 ZFYVE16 MXRA8 TSC22D1 SYNE1 HNRNPA2B1 ATF3 TNFAIP3 BCAS3 IL17RC RALY ANKRD29 PPP1R1A RAB11FIP2 STX5 HNRNPH1 ACTG1 CD40 NDRG2 SERPING1 EFHD1 BMS1 COPA RNF213 HOOK3 RPS24 TBCA CLPX DOCK8 MXD4 RICTOR MTCH1 GGA1 SLFN11 CD59 PCOLCE SPATS2 DHPS PHGDH HEXB SF3A2 NDUFB9 TXNDC17 ERP44 N4BP1 GNL1 FBXL4 PDE5A CRIP2 CAST HIVEP2 NID1 CYBA RPL27A NME4 CILP RPS3 PLN LRRC10B RASL11A NSL1 CXCR4 ENTPD1 NT5DC2 POGZ LZIC CBLN1 NAGLU COL13A1 CYP26B1 ZNF507 ITGA8 BPNT2 CYSTM1 CTSL FADS3 RPL36AL UGDH LYZ LY6E ECHDC1 RPS27L TRIM38 AREG C15orf40 CD151 NSD3 MIB1 F10 CEBPZOS PACSIN2 SMC3 TTBK2 GPRC5B S100A6 SMARCA1 RPSA RAC1 RARRES2 GPX3 CRISPLD2 IGFBP4 PHKB BBS9 ARF5 NINJ1 CDKN1B KMT2B CHST2 PHLDA2 HEXIM1 ABCA1 RPS21 VPS41 CTSD HYCC1 CAPZB EIF3L TNFSF12 WDR1 GTF2I TMX2 NSA2 MARVELD1 EEF1A1 TOP1 TPPP3 MEST SH3D19 TNS2 BICD2 PARP14 EPHX1 ZNF358 UGCG EXT2 POLD2 LGALS3BP NDUFB11 NKG7 BCL7C APOLD1 PTH1R CD9 PPIL4 RASD1 POSTN TPD52L2 SCAND1 ANXA11 SP2 FXYD6 ANXA6 NEURL1B PSME1 BPTF MFGE8 VCP CAVIN2 PBX1 IFI16 CPM THY1 XPA PHKG1 ISG15 NDUFA11 NDRG1 SLC2A4RG COLEC11 FBLN1 ATF6B COPB1 MTLN SLC40A1 PPP1R3C CEP126 HINT1 KRCC1 SPARCL1 MBD5 TPR EPB41L1 PLD3 APOE ISYNA1 STX12 CDC42BPB RBM39 RANBP1 HLA-B MEF2C SRGN RGS7BP SMAP2 PSMB5 ARID5A ATE1 PKIG C12orf57 SMIM3 GNB2 BMP2 SNRPE KLF2 ZFP36 MAPRE2 CBX5 COL15A1 ACTB SNRNP200 CCDC32 ID4 SRSF2 MYO9A PJA2 C1QB OLFM2 NR2F2 RGS16 MFAP4 LUM HSPA5 BCL9L FKBP1A ADCY3 NUP153 CD48 HSPE1 SERBP1 SCGN PSMD6 KLF11 SYNM PRPF8 RPRD2 CXCL8 SSU72 FGD4 CLMN AQP7 CTSC CCN5 TLE4 CRYAB TMEM129 SPECC1 CUTA ARHGAP21 TXNIP TNMD CXCL14 OS9 VPS35 SIN3A AGRN RPL4 PPP1R14A PCBP4 S100A10 MOB1A CLTB ARHGDIB COX5A SPOP VCAN CSGALNACT1 MFF PDGFA DAD1 IER3 TMEM179B HSD17B10 NEU1 MT-CO1 R3HDM2 LPP SMCHD1 SUZ12 TBC1D1 AOC3 SENP7 STX7 CHORDC1 RBBP5 SUPT6H RPS29 SASH1 WDFY2 IRAG1 GPI PHF3 CHM LMNA MYL12A POLR2L CREB1 CD74 NUCLEOLIN GNAI2 USP10 PLPP1 NDUFAB1 DHRS3 IL6ST NABP1 WWC3 CHLSN GSTP1 RPL36A DCTN6 NFKBIA TUBA1B FUS NUBP2 TEX264 SLC38A11 GSN UPF3B AP2M1 CD109 RAB5C CD81 PSMD3 ZBTB16 ZFP36L1 RAB34 ATP1A1 FAM107B HLA-DRB1 ANXA2 FMO1 ANO6 TYW3 FCGRT ACAT1 RPS11 WDR45 H1-10 EIF5A FYB1 BHLHE40 CLU MUS81 TUBA1A GUK1 MAP3K7CL KDELR2 HMG20B CD2AP COPS5 GOLGA4 NKAPD1 CAT RCAN2 KAT6B PRDX4 MYOCD WDR13 TMSB4X RELA ITIH5 TAX1BP1 LRP10 ADISSP MPHOSPH8 GLIPR2 GOLGA2 NELFE SLC29A1 ARGLU1 HDGFL3 RNPEP SRGAP2B HIGD1B MAGED2 DSTN ANAPC13 CH25H TCP11L2 ANAPC5 COL18A1 RNF5 TSPAN15 RNF187 ECRG4 ARL3 NRARP ITM2C MLEC IFT20 ATP2B4 ENG WASHC4 CD36 CALM1 NDUFV3 ZBTB38 HVCN1 EGR1 EEF1D TUBA1C ZNF22 DENND5A CDK19 ENDOD1 PLEKHH3 DNPEP CRIP1 EMP1 NAA10 ITGB5 RPL26 TIPARP NDUFS8 CYGB UXT MRPL21 PPP6C PDE4DIP PGF TMEM106C SLC35H1 FILIP1 ARF1 PAICS BGN TMEM109 CCDC85B CTNNB1 SLC38A1 HLA-DPA1 CTSO IL17RE TOB2 TOMM22 COL6A2 TM4SF1 MLF2 ARID1A EZR MAPRE3 FKBP8 LIMA1 HLA-A ACTA2 ZNF274 LTBP4 SERPINI1 RANBP2 SP100 RARS1 CHMP4B CD99 CDC42BPA KIFAP3 ZMPSTE24 GYPC FXR2 COX4I2 RPS10 LRRC75A CCDC25 HLA-DQB1 DENR MRPL24 RFNG MARCKSL1 AP2S1 UTP25 HSPG2 GSPT1 DPM1 PIGT CLPTM1L ADCY6 UBC TMEM256 RGL3 FBXW2 LTBP3 PLA2G2A SGCE PGAM1 STAG2 GPX4 TUBB DKK3 COXFA4L2 CXCL2 RNF167 PHC1 GOLIM4 COL6A1 LAP3 TRMT112 SORBS3 COPS9 GAA LPL TSPAN4 PCMTD2 TYROBP EPB41L2 PSAP DHRS4L2 PHYH POLR2E PTMS DNMT1 LAMC1 SIGMAR1 MIF AGTR1 SVIL TGFB1I1 RPL6 DDIT3 GGT5 ETS2 EIF4B HSPA1B FGL2 ZNF503 LINGO1 SLAIN2 AFTPH TNN IER2 MYL9 MYCBP2 GADD45G ABI2 LMF2 DNAJC27 PPFIBP1 CLTC LAMTOR1 JTB BCL7A SNRPA FOSB N4BP2L2 TMT1A GAS6 RNPC3 RPS5 TOMM7 ZBTB34 HLA-DRA CHCHD1 CCNB1IP1 CERS6 RTN4 CNIH1 HGSNAT OAZ2 SNTA1 CDIPT IDH3B RAD23B TMEM115 MDM4 COX5B NAXE XRCC6 PDLIM1 IMP4 TPI1 SRRM2 PDLIM3 MBD3 ATG13 NIT2 BIRC6 LMAN2 PRDX6 MDH2 SEC13 CD52 COX14 PPP1CB SNX1 LRRC17 PHLDA1 PRDM1 PUM3 PTBP2 CTNNBL1 DPF2 CD63 TRIB2 PHPT1 TENT2 SEM1 NBL1 COX7C KIAA1143 NET1 COL5A3 RPS27 ARMCX3 ATP5F1A ENPEP NUCB1 SLC8A1 ZNHIT1 TLE5 CIRBP CCDC88A GJC1 VEZF1 ANGPT1 VASN ANGPTL1 APH1A APOD SELENBP1 PDK4 SDC2 SFXN3 RECQL GPRC5C PRPH METAP2 VPS13C LAMB1 LHFPL6 DEPP1 UQCR10 SUCNR1 PIGP COL5A2 ZNF91 SMOC2 PRMT1 TRIOBP ENO1 RPL31 UFSP2 CCL3 SNRK ROMO1 TMEM131 CSRP2 PPP1R14B OAF IQGAP1 NDUFB8 RPS20 SPATA20 PRDM2 RPL23 COX7A1 PHF1 TSLIG3A CDC42EP4 TCEA1 GSDMD SPAG9 SLC25A6 KNOP1 ROCK2 MGST1 PLCE1 OST4 NAMPT ANKRD13A FHL1 ATP1B2 DEK EIF3F YIF1A LAPTM4A ITGAV PUF60 RGCC HLA-E LMO4 SPEN CTNNA1 FBN1 CPED1 COL1A2 JAG1 ZFHX3 B4GALT1 APC EMC7 TPM3 TIMP4 PSMG4 ARL13B SHC1 ESAM CFL1 ACTR3 PPP1R7 SEC22C GOLGB1 LSM7 FAM162B HES1 EFEMP2 MRPL36 TCEA2 CSRP1 RPL22L1 PNRC1 RPL41 CD302 CYB5R3 HLA-DPB1 ARID5B MDK ACTR2 PELI1 ERCC1 DCUN1D1 MPLKIP CPNE3 SPARC SCN4B POLR1D PTPN12 ZFP36L2 EXOC1 UROD LCA5 ADRA2A HIC1 LEPR RGS5 COX6B1 NSUN5 IGFBP3 CD82 UBE2J1 HLA-C CTSA OLFML2B TMEM205 SLC38A2 UBE2R2 TGFBI GJA4 EIF3D REM1 SET COL4A1 RPS26 SRPX PSMB1 RBM3 TTC1 LDLR UQCRH SNCG RPS28 DARS1 BSG SRI MT1E RSRC1 EIF4A1 TINAGL1 NDUFB3
Column: 11658_2024_635_MOESM3_ESM.xlsx-Pericyte_CASE_vs_Pericyte_CTRL-gene

Paper: PMC11363359 (part 1 of 2)
